Paper: PMC7352829
Gene lists read by software from the paper's tables and supplementary files (Rummagene). Names were converted to human gene symbols, whatever the organism studied; row order is not kept.

Column: cancers-12-01444.nxml--CD
Caption: primary endpoint [21,22]. The relationships between CD phenotypes and clinical outcomes are summarized in **Table 4**  CD phenotypes and clinical outcome−CD2CD4CD5CD7CD8CD11bCD14CD15CD19CD20CD34CD56DR
Genes (10): CD8A, CD14, NCAM1, CD7, CD2, FUT4, CD34, CD4, CD5, CD19
